Gene lists read by software from the paper's tables and supplementary files (Rummagene). Names were converted to human gene symbols, whatever the organism studied; row order is not kept.

Genes (7): HTRA1 TNF SERPING1 SOD2 ROS1 NLRP3 ATP8A2
Column: CEO-48-1043.nxml--Abbreviations
Caption: Glossary of common terms used in this reviewMACCFB/F/HSERPING1HTRA1TNFRIPKROSBaxSOD2NLRP3ATPNAPDH

Paper: PMC7754492
